Source: Rummagene, which extracts columns of genes from supplementary tables. Genes are given as human symbols even where the study used another organism, and not in the table's order.

Genes (17): ADD3, ARF6, EFEMP1, GPC1, ICAM1, ITGB2, JAG1, KIF3B, MAN1A2, MIF, PDGFA, PKD1L1, PKHD1, REV1, STIP1, TTC17, VEGFA
Column: v1.xml-Table_2-Gene_name

Genes (6): ADD3, ARF6, EFEMP1, GPC1, MAN1A2, PKD1L1
Column: v1.xml-Table_5-Gene

Paper: PMC13060548
